Gene lists read by software from the paper's tables and supplementary files (Rummagene). Names were converted to human gene symbols, whatever the organism studied; row order is not kept.

Genes (18): SLC7A2 SELENOP RERG MUCL1 HMGCS2 SLC39A6 H1-2 MSMB CD24 SGK3 IGFBP5 TXNIP SPINK8 SERPINA3 NAT1 TIMP3 PIP TAT
Column: CTM2-14-e1548-s002.xlsx-Table_S3-Table_S3_Gene_list_included_in_the_gene_signatures_from_ST_compartments_for_clinical_analysis

Genes (20): TYMS PCNA TOP2A CCNB1 CKS2 UBE2C SMC4 KPNA2 CDK1 BIRC5 MT2A PVALB H2AZ1 FOXM1 PTTG1 UBE2T RACGAP1 HMGB2 STMN1 PBK
Column: CTM2-14-e1548-s002.xlsx-Table_S3-Unnamed_1

Genes (19): CACNA1B ANKRD37 GAPDH ALDOA ADM P4HA1 BNIP3 CASP14 EGLN3 HK2 TTYH3 HACL2 DDIT4 SCGB2A1 HILPDA VEGFA PGK1 LDHA NDRG1
Column: CTM2-14-e1548-s002.xlsx-Table_S3-Unnamed_2

Genes (20): OASL OAS3 B2M IFI27 BST2 IFI6 ISG15 OAS2 MX1 LGALS3BP PARP14 HLA-B IFIT1 PARP9 RSAD2 STAT1 IFIT3 OAS1 PLAAT4 IFITM3
Column: CTM2-14-e1548-s002.xlsx-Table_S3-Unnamed_3

Genes (10): NR4A1 ZFP36 RHOB IER2 JUN BTG2 ATF3 FOSB KLF6 JUNB
Column: CTM2-14-e1548-s002.xlsx-Table_S4-Table_S4_Immediate-early_gene_list_used_for_the_regression_on_scRNA-seq_datasets

Paper: PMC10823285
